Paper: PMC10043105
Source: Rummagene, which extracts columns of genes from supplementary tables. Genes are given as human symbols even where the study used another organism, and not in the table's order.

Column: 40120_2023_442_MOESM1_ESM.docx-0-Sample_ID
Caption: Supplementary file1 (DOCX 56 KB)
Genes (18): RPS29, RPS27, RPS26, RPS16, RPS23, RPS20, RPS28, RPS24, RPS21, FAU, RPS13, RPS5, RPS17, RPS18, RPS25, RPS15, RPS19, PSMD1
